Paper: PMC10238425
Source: Rummagene, which extracts columns of genes from supplementary tables. Genes are given as human symbols even where the study used another organism, and not in the table's order.

Column: 41467_2023_39016_MOESM7_ESM.xlsx-ISH_Primer-ISH_Primers
Caption: glycine amidinotransferase (gat), secretory marker calbindin and gut marker histidine ammonia-lyase (hal) (Supplementary Data **5**)  Supplementary Data 5
Genes (6): SIX6, GLYAT, MAF, PIWIL1, HAL, COL4A1

Column: 41467_2023_39016_MOESM12_ESM.xlsx-Figure_3g-Unnamed_0
Genes (14): SUPT20H, C2, PLAC8, C9, TBL1XR1, C5, C4A, POLR3H, BBS9, C3, C12orf57, C6, NUCLEOLIN, C7
